Paper: PMC9292053
Source: Rummagene, which extracts columns of genes from supplementary tables. Genes are given as human symbols even where the study used another organism, and not in the table's order.

Column: CYTO-101-15-s001.docx-1-Specificity; CYTO-101-15.nxml--Specificity
Caption: After several months of development and optimization (see Online **supplement**)  Appendix S1: Supporting Information  Click here for additional data file
Genes (10): CCR3, CD14, CD19, CD34, CD38, FUT4, IL3RA, NCAM1, PTPRC, THBD
